Paper: PMC12119288
Source: Rummagene, which extracts columns of genes from supplementary tables. Genes are given as human symbols even where the study used another organism, and not in the table's order.

Column: fimmu-16-1539751.nxml-Table_2-Human_homolog_Gene_ID
Genes (26): PLS3, RAB7A, CALR, P4HB, FSCN1, GSN, FLNB, RAP1A, RHOA, RAB10, ACTB, RAB1A, PGRMC1, TUBB4B, TPM3, SNAP25, FLNC, FLNA, CAPZB, TUBA1A, AIF1, TNR, RAB2A, CDC42, ITGA8, MYL1

Column: fimmu-16-1539751.nxml-Table_3-Human_homolog_Gene_ID
Genes (14): CALR, TKT, ALPI, HIBADH, PUDP, TALDO1, GPX3, H2BC26, VDAC2, GALK2, HAL, SET, ALDOA, AMY2B

Column: fimmu-16-1539751.nxml-Table_4-Human_homolog_Gene_ID
Genes (8): UBC, RPL12, NME5, RPL23A, BBS7, RPLP2, PEBP1, TTC12

Column: Table1.xlsx-proteins_A-human_homologous
Genes (25): AIF1, TPM3, FLNA, RAB2A, MYL1, FSCN1, GSN, DNAH2, TUBB4B, RAP1A, PLS3, RHOA, ITGA8, FLNC, RAB7A, CALR, TUBA1A, CDC42, P4HB, FLNB, CAPZB, SNAP25, TNR, ACTB, RAB1A
